Gene lists read by software from the paper's tables and supplementary files (Rummagene). Names were converted to human gene symbols, whatever the organism studied; row order is not kept.

Genes (13): CCL3, CXCL8, CXCL2, CSF2, LIF, CSF3, CCL3L3, CAV1, CCL3L1, FARP1, CXCL3, IL24, IL1B
Column: 12943_2022_1501_MOESM10_ESM.docx-0-Primer_Name
Caption: target gene. All primer sequences for the qRT-PCR assay were listed in supplementary Table S**1**  Additional file 10: Table S1. Primers used in PCR

Paper: PMC8767726
